Paper: PMC12353723
Gene lists read by software from the paper's tables and supplementary files (Rummagene). Names were converted to human gene symbols, whatever the organism studied; row order is not kept.

Column: fgene-16-1595676.nxml-TABLE_1-Gene
Genes (11): MAN1C1, NOTCH1, ATP11A, THSD4, TAF5, VPS52, NIPA1, ENDOG, ARHGEF10, CCNC, SIM2
